Paper: PMC7085286
Source: Rummagene, which extracts columns of genes from supplementary tables. Genes are given as human symbols even where the study used another organism, and not in the table's order.

Column: DAD2-12-e12008.nxml--Gene; DAD2-12-e12008-s001.xlsx-Supplementary_Table_S1-Unnamed_4
Caption: Using data from Ensembl, 10 of 3**2**  Functional annotation of 32 SNPs in the APOE regionBCAMNECTIN2TOMM40APOEAPOE‐APOC1APOC1
Genes (5): APOC1, APOE, BCAM, NECTIN2, TOMM40
